Source: Rummagene, which extracts columns of genes from supplementary tables. Genes are given as human symbols even where the study used another organism, and not in the table's order.

Genes (8): WDR64, OPCML, CRYGS, GLIS1, SP140L, CSMD1, SEPTIN9, NEIL2
Column: v1.xml-Table_2-Nicotine

Paper: PMC3886341
